Source: Rummagene, which extracts columns of genes from supplementary tables. Genes are given as human symbols even where the study used another organism, and not in the table's order.

Genes (106): A2M ACE ACHE ADAM10 ADAMTS1 APBA1 APBA3 APBB1 APBB2 APBB3 APH1A APH1B APOA1 APOC1 APOE APOF APOL1 APP BACE1 BACE2 BGN BLMH BPI CA6 CASP4 CELA1 CHRNA7 CNKSR3 COL1A2 COL25A1 COL4A3 COL4A5 COL4A6 CTSB CTSD DLL1 F12 GPC1 HADHB HEXB HFE HSD17B10 ICAM5 IFNL2 IFNL3 IL10 IL10RB IL22 IL22RA1 IL22RA2 ITM2B KCNIP2 KCNIP3 KCNIP4 KLK13 KLK3 LCAT LGTN LRP1B METTL2A METTL2B MPO MTCH1 MXD4 NAXE NCSTN NECAB3 NOS3 NOSIP NOSTRIN NOTCH2 NOTCH3 NOTCH4 PAXIP1 PDS5A PLAU PLTP PRIMA1 PRORP PRSS2 PRSS3 PSEN1 PSEN2 PSENEN REC8 SCARB1 SERPINA1 SERPINA3 SERPINA5 SERPINB6 SMC1B SMC3 SORL1 SPON1 ST14 STAG2 SYCP3 TBC1D8 TFR2 TM2D1 TMED10 TMED2 TRMT10C UCN2 VLDLR YME1L1
Column: pone.0043557.s011.xls-AD-GeneSymbol
Caption: rankings of the highest scoring genes for AD, diabetes and AIDS are given in **Table S7**  Top ranking genes in Alzheimer's Disease (AD), diabetes and AIDS identified by NetCombo (the top 1% high scoring genes) using weighted bPPI network and OMIM associations. (XLS)  Click here for additional data file

Genes (110): ABCC8 ACAA2 ACOX1 AKT2 ARL6IP5 ATP2A1 AVP AVPR1A AVPR1B AVPR2 CCL1 CCL11 CCL13 CCL16 CCL2 CCL24 CCL3 CCL3L1 CCL4 CCL5 CCL7 CCL8 CCR5 CD200 CD200R1 CD244 CD84 CD86 CRYBB1 CTLA4 EFEMP2 ENPP1 FOXP3 GCGR GCK GCKR GLIS3 GPD2 HCRT HCRTR2 HES1 HGF HLA-DQA2 HLA-DQB1 HMGA1 HMGCL HNF1A HNF1B HNF4A IAPP IFNA2 IFNA8 IFNAR1 IFNAR2 IFNB1 IFNW1 IGFBP7 IL2RA IL4R IL6 INS INSR INSRR IRS1 IRS2 ITPR3 JAK1 JAK2 KCNJ11 KRT27 LIPC LY9 MAP4K2 MAPK8IP1 MASP2 MBL2 MPL NEUROD1 NLRP3 OXTR PAEP PDX1 PFKFB1 PLAGL1 PPARG PPOX PRAF2 PREP PTF1A PTPN11 PTPN22 PTPN6 RETN RREB1 SH2D1A SIK2 SLAMF1 SLAMF6 SLAMF7 SLC2A2 SLC2A4 SOCS3 SOS1 SUMO4 TCF4 TCF7L2 TXNDC17 TYK2 UMOD WFS1
Column: pone.0043557.s011.xls-diabetes-GeneSymbol

Genes (104): ACKR1 ADRA1A CCL1 CCL11 CCL13 CCL15 CCL16 CCL17 CCL19 CCL2 CCL22 CCL23 CCL24 CCL25 CCL26 CCL27 CCL28 CCL3 CCL3L1 CCL4 CCL5 CCL7 CCL8 CCR1 CCR2 CCR3 CCR4 CCR5 CCR7 CCR8 CCR9 CD300E CD40 CLEC5A CPAMD8 CTSG CXCL1 CXCL10 CXCL11 CXCL12 CXCL2 CXCL3 CXCL5 CXCL6 CXCL8 CXCL9 CXCR2 CXCR3 CXCR4 CXCR5 DOK2 DPP4 ELANE FAP FES GNA14 GNA15 GRP GRPR HLA-B IFNG IL13 IL13RA1 IL13RA2 IL2RG IL4 IL4R INPP5D IRS1 IRS2 JAK1 JAK2 JAK3 KIR2DS2 KIR3DL1 KIR3DS1 KLRC1 KLRC3 KLRD1 KLRK1 MICA MICB MMP2 NCR2 OPRL1 PF4 PNOC PPBP PRAF2 PTPN11 PTPN6 RAET1E RECK SHC1 SIRPB1 SOCS5 STAT6 TREM1 TREM2 TYROBP ULBP1 ULBP3 VCAN XCR1
Column: pone.0043557.s011.xls-AIDS-GeneSymbol

Paper: PMC3448640
